Paper: PMC13609628
Source: Rummagene, which extracts columns of genes from supplementary tables. Genes are given as human symbols even where the study used another organism, and not in the table's order.

Column: v1.xml-Table_1-Gene_Name
Genes (18): CHAF1A MRPL28 ARHGAP12 ERGIC2 ARFGAP2 CFAP20 RPS21 SDCBP ACADL SPTSSA ARID1B MAP4 PRDX6 MAP2K1 RUFY1 HMBS PSMG2 UBE2V2
